Gene lists read by software from the paper's tables and supplementary files (Rummagene). Names were converted to human gene symbols, whatever the organism studied; row order is not kept.

Genes (33): AIF1, APEH, BSN, BTNL2, C4B, DDAH2, EHMT2, HLA-C, HLA-DQA2, HLA-DQB1, HLA-DQB2, HLA-DRA, HLA-DRB1, HLA-DRB5, HSPA1B, LTA, MICA, MICB, MSH5, NDUFAF1, NELFE, NICN1, NOTCH4, PPT2, PSORS1C1, RBM5, RGS12, SLC38A3, SLC44A4, TNXB, TSBP1, WHR1, ZBTB12
Column: ACEL-20-e13459-s002.xlsx-STable_8-Unnamed_3; ACEL-20-e13459-s002.xlsx-STable_9-Unnamed_7
Caption: the meta‐analysis of UK Biobank participants and TwinGene (Figure 1, Table 2 and Table **S1**)  Table S1‐S13  Click here for additional data file

Paper: PMC8441299
